Gene lists read by software from the paper's tables and supplementary files (Rummagene). Names were converted to human gene symbols, whatever the organism studied; row order is not kept.

Genes (5): PRKAG3, CAST, HMGA1, MC4R, FASN
Column: ajas-29-9-1229.nxml--Genes
Caption: Association of SNP genotypes and their harboring genes with fatty acids (%) of LD muscle in Duroc breeding stockDdPRKAG3FASNCASTHMGA1MC4R

Paper: PMC5003982
